Paper: PMC3636142
Gene lists read by software from the paper's tables and supplementary files (Rummagene). Names were converted to human gene symbols, whatever the organism studied; row order is not kept.

Column: pgen.1003453.pdf-1-Candidate_Genes
Genes (13): MSRB3 ADAMTS3 HMGA2 COL4A4 IRS1 TMC3 ADAMTS12 ANKRD17 LEMD3 IL16 AREG ADAMTSL3 WIF1
